Gene lists read by software from the paper's tables and supplementary files (Rummagene). Names were converted to human gene symbols, whatever the organism studied; row order is not kept.

Genes (39): COMMD1, MT1F, STEAP4, STEAP3, SOD1, STEAP1, MT1G, CCS, SLC31A2, DLD, MT1A, MTF1, MT2A, MT3, ATP7A, CP, PDHB, ATOX1, SOD3, SLC11A2, SCO1, DLAT, GLS, MT1M, COX11, SLC31A1, BACE1, COX17, PDHA1, FDX1, ATP7B, STEAP2, MT1E, LIPT1, LIAS, CDKN2A, SCO2, MT1X, MT1H
Column: DataSheet_1.docx-0-APP
Caption: (15) and cuproptosis-related genes from literature (9). The 42 copper-related genes are listed in **Table S1**  Click here for additional data file

Genes (41): MT2A, SCO1, GLS, SLC31A1, STEAP4, MT3, APP, PDHB, MT1H, DLD, COX11, MT1F, CDKN2A, DLAT, MT1A, BACE1, CP, STEAP1, MT1M, SOD3, MTF1, LIPT1, SLC31A2, XIAP, ATOX1, MT1X, MT1E, CCS, ATP7A, SCO2, SLC11A2, PDHA1, LIAS, STEAP3, FDX1, COX17, COMMD1, ATP7B, STEAP2, SOD1, MT1G
Column: DataSheet_1.docx-1-Unnamed_0
Caption: (15) and cuproptosis-related genes from literature (9). The 42 copper-related genes are listed in **Table S1**  Click here for additional data file

Paper: PMC10172490
